Paper: PMC3588555
Gene lists read by software from the paper's tables and supplementary files (Rummagene). Names were converted to human gene symbols, whatever the organism studied; row order is not kept.

Column: e-69-0o370.nxml--Unnamed_0
Genes (5): C2 C9 C5 C3 C4A
